Paper: PMC3016874
Source: Rummagene, which extracts columns of genes from supplementary tables. Genes are given as human symbols even where the study used another organism, and not in the table's order.

Column: v1.xml-TABLE_I-Gene; v1.xml-TABLE_III-Gene
Genes (12): ADIPOQ, CRP, CXCL8, IL10, IL1B, IL6, LEP, PPARG, RNASEL, TCF7L2, TLR4, TNF
